Paper: PMC9882217
Gene lists read by software from the paper's tables and supplementary files (Rummagene). Names were converted to human gene symbols, whatever the organism studied; row order is not kept.

Column: media-2.xlsx-Sheet1-gene_symbol
Caption: determined by Online Mendelian in Man (OMIM)20. These elements and cassettes are available in **Supplementary Data 1**
Genes (1605): FBN1 PRKD2 RPS9 MEGF11 PRRC2C DNAH2 CDH24 NUP155 SBF2 DENND2B NEDD4L DNAAF9 HOOK1 SRSF2 VPS33B TRA2B MYH9 CADM1 PPP1R14C ARHGEF7 NOP58 GTPBP2 UPF2 STX2 PDLIM7 FAM13B TNKS ZRANB1 DROSHA CCDC88C HEATR5B OCRL EIF4G1 PHKB TMEM63C ZDHHC3 FLNB RABGAP1L DDX39A NUP205 SOCS7 WDPCP RGL1 FMR1 SCAF11 TLK1 ARHGEF3 ATG10 SLC7A2 DMXL2 MPP2 INPP5B SLC66A2 ABCC5 TECPR1 DGKB IKZF4 NCSTN SCN2A MFN1 SH3PXD2B CDC37 SLC39A8 CAMK4 SNX1 DCUN1D4 PLCL2 RANBP17 POU2F1 MTMR10 HYCC2 EPB41L4A JMJD1C TMOD3 ZZEF1 UPF3B INTS7 DMTN FHOD1 CBARP CCDC159 NELL2 CLOCK LUC7L2 SLF2 MCRIP2 VPS13A ANKRD12 TIA1 ACTN4 ACER3 NFAT5 DORIP1 FOXP1 FLVCR1 MTSS1 MTHFD2L ZMAT2 MAP1B FAP GATM KPNA4 PKN1 DPP10 KLHL7 TRMT11 CLK4 BRD3 BTG3 ZFTA ITPR2 IQGAP1 SZT2 SMURF2 ERC1 AKT3 ZNF408 RUNX1T1 SEC61A2 PLPP4 MAT2A SLC25A12 KIFC3 RTN4 RBM26 VPS41 DTNB CHD6 RELCH TMEM183A MCTS1 CCNL1 KCNMA1 NIPBL FAR1 ZNF454 H3-3A UBR5 UVRAG TNS2 DIS3 ZMYM4 REXO2 KCNIP1 ARHGAP15 MXI1 KAT14 RBM39 ATAT1 NAA25 ADAM22 RSBN1 PLA2G6 ZFAT TUBB THOC2 EBF1 ENTPD5 SIDT1 ELMO2 EIF4E2 SLC6A7 PPID KIF2A STXBP5 FLNA BTBD9 ADGRB1 SCMH1 NDC80 MTCL1 SLC30A7 NRP2 CNKSR3 KIF26A ANKRD42 DZIP1 ATG3 VTI1B RAB18 FBLN1 ARIH2 MIB2 HEXA SCN1A RAB6A PAK5 SDCCAG8 HDHD2 RFWD3 PLA2G12A RIC1 PLCG1 LUC7L3 ICMT GRAMD1B ARPP21 IFIH1 ECPAS SHPK CDK9 LGI2 AGO3 COQ8A YES1 GRM7 IGSF10 LATS1 HADHA PLPPR4 FGFR1 XPO1 TES EYA3 MACF1 ARRB2 SERPINB8 UBQLN4 ZFC3H1 EHBP1 KDM3A ZNF318 SLC22A23 PTPRA EIF3E PAN3 LIN7A DGKI SERP2 TCP11L2 RNF220 EBF4 NCKAP1L PDGFRA TTBK2 CSPG5 ABCA4 HROB RAP1GDS1 AP1S3 SEC22C PBX2 TOP1 NPTX1 APMAP ZBTB46 GRIA2 RABGGTB SRSF7 KIF5A U2AF1L4 PICALM SEMA4A CA2 ITGB3 GGNBP2 ASPH PRP4K R3HDM2 DSTYK RSBN1L TMEM127 CC2D1B MTMR14 MTMR2 MSRA BTBD1 DAGLA YTHDF3 OPHN1 AGTPBP1 MINDY3 TTC7B NT5C2 ZNF655 MECP2 NFKB1 SMG7 RXRG SLC25A46 RANBP10 C11orf58 SEMA3F TATDN2 HERC4 ERGIC2 SMO SP3 HMBOX1 LUC7L HCCS CLU TANGO6 TRPM7 PDGFB MVB12B NSUN4 CHD9 ATP1A3 CAMK2A TSPAN3 PEG3 DCTN3 IST1 RUNX2 RAB6B ZSWIM6 ITGBL1 PPP4R1 STX12 PLXNA2 ABCA5 PDZD7 ULK4 EEF2K EPB41L4B SRSF9 DDX50 CBLB SMARCAD1 NRG4 MYL6 ARHGAP6 DAAM2 TPM1 FKBP14 NDUFAF5 LTA4H VWA8 RNMT METAP2 SP8 TMCC1 WDR26 PLEKHG1 METAP1 PARVB XPO4 TECRL PYGB GET3 NDUFV2 GLRA2 LRRC1 MARS1 DCTN4 DLG3 TAOK3 CYTH1 TRPC4 TRPC4AP INPP5A PXDN RBM34 ADCY2 MAGI2 PTPN1 FAM131A PRMT2 PSMB7 SPICE1 MXD4 CCNH XPNPEP3 CEP250 NOS1AP PDE4DIP GLIS3 RABEP1 RSAD2 BNC2 FAF1 AGAP3 DSC2 FAM120A MARCHF10 CLYBL ASH1L HMGXB4 OBI1 CHPT1 EZH2 TMEM151B ZFYVE1 DIS3L2 ZDHHC13 DLG2 HDGF HNRNPLL MFHAS1 RABL3 TAFA2 GMCL1 GATAD2A WDR20 MAPK8IP3 SPSB3 RSRP1 TBC1D25 IDH3A SFXN1 CTSC ETV1 TRIO CNPY3 SPRED2 POLG UBE2V2 NUDCD3 CNOT10 IFT56 HM13 CAMSAP2 RALGAPA2 AHI1 GOLGB1 NAA16 SLC8A3 SMG1 PPP4R3B RALGAPB CEPT1 PDRG1 PIP5K1C TTYH3 TTC17 PCSK7 ACOT7 IQSEC3 ACTR5 EIF2AK4 TLE1 WDR43 MITF PCYOX1L SLC26A4 PRPF39 CHORDC1 AGBL5 USP34 DGKQ EFR3B SRSF3 MYT1L RAP1B GPBP1 CDH8 COL15A1 MED20 LIX1L OPA1 HOOK3 ADSS2 MINAR1 IPO9 ZFPM2 BRSK2 SPAG9 CACNB2 MRPL33 SRSF6 PDS5B SLC4A10 EYA2 GCLC MYOM1 GNAI2 EIPR1 STOX2 NKAIN1 DCLK2 RNF8 CNOT4 ABCB1 OGT ERGIC1 FAM149A CCDC91 CHN1 CLMP ABCB4 NPHP4 DNAAF10 DPH6 CDK14 MTMR1 GABRA4 B3GAT2 CUL1 C8orf34 PIGU MEMO1 RAD51C UBTD1 FBL BRD2 PDGFD JAZF1 LYSMD2 GPLD1 NSD2 SLC20A1 RPS6KA3 NCK1 MYO19 MAP3K7CL PSME4 LAMP2 KMT2C DNAJC13 NKTR CACNG3 PSME3 TTL TOM1L2 CRB2 CADPS UBR3 ORC5 SYT6 RASA1 UBE2Q2 ADGRA2 ANXA3 CEP126 PCMT1 UBL7 UBFD1 GTF2A2 IMPACT GAP43 PPM1K SIRT1 RNPS1 PDE2A PSMD1 AHCYL1 TPCN1 ERI3 SNX24 BBS2 TNK2 SETD5 FAM184A GSAP AGPS PAQR6 GNPDA2 DNAJC1 OXCT1 ZDHHC20 SLC9A5 DACT1 HNRNPL CDC7 UBE2G1 SMG6 SLC25A17 TBC1D15 GPATCH8 SRSF1 ABHD6 CNBD2 TTC12 LMBRD2 AMMECR1L KARS1 ZEB2 LHPP MRPL13 MBTPS1 DAB2 LRRC7 RELN ANGEL2 BACE2 TTC7A KCTD9 WBP2 SPPL2A JADE3 KIZ TBC1D5 PPP2R2A YIPF6 HMG20A NSL1 ATP11B MMP24 PATL1 TUT4 HINFP PDIA5 TBC1D16 ASAP1 ANAPC1 PSD2 ROCK2 SF3B1 TRIM66 U2AF1 HDAC5 HSPB6 ASAH1 HNRNPD KAT6A SRGAP1 CSRNP3 ARL10 FUBP3 CKS1B GRIA4 PCNX1 SON TMEM11 ZMYND8 FSD1L MSI2 PRKN ANKRD11 PATJ EIF3H TRNAU1AP RNF111 MTDH FXR1 SMIM35 LRIG1 VEZT ERP44 HEATR3 NF1 WDR33 ZWILCH FBXW11 HAPSTR1 OMA1 NCOA1 ZNF423 RPS6KA6 FBXL2 ARL15 BICDL1 LYPD1 CARD10 RHOBTB1 MFF KATNAL2 AHCYL2 CHEK2 FKBP1B SLC25A3 AIFM3 DZIP3 MPPED2 DNM1 OPRL1 MBTD1 ENAH GOLGA4 TULP3 TMEM132A FAM193B TIAL1 ZNF410 PISD RGS10 RNF103 WDR59 HNRNPUL1 PRKCE NAF1 DOCK9 SRRM4 TKT ZMYM1 SETD4 PEX19 SWI5 UNK VASP SMNDC1 ZIC5 EFR3A YY1 DDRGK1 DPYSL4 ATL2 TRIM9 ACTG1 TK2 CAPN3 DOCK10 PKP4 GLYR1 USP33 ASXL3 RPS6KC1 ARID4B TMEM242 PPP4R3A BLM IFT38 CLCF1 ASB1 CPE CELSR3 AGL PELI2 BAK1 SLCO4A1 DIP2B SETD2 SRSF4 XPR1 CUL3 REEP3 ACIN1 ZNRF2 TTC21A PLCXD2 PM20D1 GATB VPS45 DDX31 ISL1 GRIA3 MAP2K4 TMEM106C DOK5 LRP12 CABIN1 LHFPL4 CREB1 FBXO38 PDGFC ATP6AP2 SERINC1 REV1 FGFR2 GGCX VPS13C CSTPP1 ATP1B3 SLC67A2 ABHD5 CYP46A1 MEF2A ECE2 POLQ CNOT1 ATP10A ZSWIM8 TUT7 OTULIN KDM4A FKBP7 ELP3 ARHGAP21 TMEM53 GMPR2 CDK5RAP2 RBPMS SEC24A UBR4 MAD1L1 RALGPS2 SLC25A38 FYCO1 CLASP2 PPP1R3F SMARCA1 MSRB3 SETMAR NDUFS1 AEBP1 ST7 KAT2A GLRX3 PWWP2A SASS6 THAP12 EML6 EPS15 SRRM1 MAP9 R3HDM1 NCDN TAPT1 DGUOK MCAM ZDHHC17 RBM20 SPOP LARGE1 TRIB2 DPP8 NUAK1 SRBD1 UXS1 CDH23 NBEA OSBPL6 LRFN5 RAVER2 RCOR3 TFB2M HDAC8 ZNF362 CCN3 AATF MBNL1 RSF1 NOL4L NIN RPS6KB1 APBB1 HERC3 MPZL3 NPTN PANX1 ST18 ARHGAP35 NOVA1 CELF4 AUTS2 TXNL4A MLH1 POC5 PLA2G4E ZNF777 COPB2 PLEC NDFIP1 MRPS35 UBA6 SRGAP2 CACNA2D3 TMEM222 CYB5A TNPO3 OXNAD1 PRKAG2 SLC6A20 KALRN FOXP2 ZMYND11 YLPM1 SEPTIN7 NMD3 SHANK3 PIP4K2C MECR DHX35 SEPSECS CRBN DENND6B KLHDC10 USP48 MTFR1 DNAJC24 WDR75 FLI1 SRRM3 SLC16A10 UBP1 TSPOAP1 DYNC1LI2 NUDT18 CRACD CHD2 SLC17A7 CPPED1 POC1B KMT2E RUFY1 SLC2A1 ITPR1 CTNNAL1 MIPOL1 TMTC2 NDUFS6 VPS8 AKAP8L SH3KBP1 GPHN MED23 ADAM15 MPP4 CAMK2D WSB1 ZFYVE16 RBFOX1 TRIM39 CDH2 IGSF3 QKI YWHAH MTSS2 PRPF3 CSDE1 ANKS1A OXSR1 ADAMTS3 AFG1L PKD1 PRKAR2B SREK1 PARP6 KCNN2 SLC38A9 MARK2 ATRX ARPC4 DBN1 IPCEF1 MTREX CUX2 TMEM39A PIK3R1 LMO7 TRRAP SSBP3 GNL3L GTF3C1 GTPBP1 ARK2N C2orf76 HIRA PIAS2 RBM25 ILF3 SAT1 RAB12 LSM12 RNF115 MAP2K5 ZNF280D HIPK1 PIKFYVE MYO18A BIRC6 ATP11C SLC1A2 SCAPER LMTK3 SCN8A MAPKAPK5 APBA1 HCRTR1 SYNPR SYNJ1 RIMKLA CACNA1D USP40 CCHCR1 MAPK9 KRAS VPS50 C9orf78 POLDIP2 CFAP20 CLPB COPS3 BAZ1B UTP14A PTPRN UBAP2 YBX2 SGIP1 WTAP CEMIP2 DSTN FER NUP153 PKM PHIP MYL4 CDC73 PDPR ANKRD10 COL19A1 CPSF6 PTPRO ARID4A SNAP91 CDC42BPA SLC38A6 RRAGB RIMS2 SYNRG MORC4 ITM2B MID2 SLC25A36 CTNNBL1 GOSR2 USP3 MED14 BRD4 TSN SNAP25 PAMR1 DEDD2 IFT140 TRA2A PALMD CYTH3 SRPK2 NOL4 AXL TXLNG TDRD3 SFXN5 HYCC1 APIP SPEG TRIM23 AKT1 ARHGEF40 XPO6 ZBTB11 DVL3 MPHOSPH9 SLC7A8 LSS XRN2 BRCC3 NLGN3 FMN2 INVS IVD EIF4A2 RECK FCHSD2 SEMA3A KDM2B MDM4 CNTLN PTGFRN GFOD1 TLL1 USP7 FOXO4 SLC1A3 SASH1 CAMK1G TNRC18 FAM53B ATP2B2 KAT2B GLI2 JPH4 TUSC2 PIK3CB REPS2 SYT7 ZFP28 BLTP3B UCKL1 DNAJC25 PCBD2 MLLT3 PRPF40A MYO6 HIF1A METTL21A NRDC OXR1 KCTD14 RFC5 SEPTIN11 NF2 PSD3 USP24 FNBP4 AKAP1 MARF1 FMNL3 UCHL5 NEK9 EVI5 EEF1E1 CCNL2 MS4A5 NOTCH2 FOCAD LIMK2 STXBP5L SNX17 MEIS2 ERCC6L2 TNFRSF11B TMCO4 DPF1 PPP3CB GGT7 C2CD5 OSBPL8 TTC4 ABLIM2 TRANK1 DDX46 EIF4G3 TTBK1 NUMA1 FLOT2 LTBP1 VPS13B METTL15 GPCPD1 PDE4A SFSWAP KATNB1 XPO7 VOPP1 BCL11A ILDR2 TTC27 RTTN MYOZ2 SECISBP2L FGFR3 PHTF2 MYCN CDS2 DHX9 TCF12 ANTXR2 P4HTM LIMA1 NWD2 ZDBF2 SNX30 EPB41 GTF3C4 IFT43 ANKHD1 STARD9 TP53BP2 RAB11FIP3 CYFIP1 IFT74 GLI3 TRIM46 DCAF10 CCNT2 PRPF38B PANK3 CPNE3 VMA22 USP6NL PUF60 NAA35 ACOX1 SLC16A12 CTDSPL2 GIGYF2 CARMIL3 PTPN9 SYNGAP1 TMEM231 NDRG3 CNTRL CAPZB CDKL4 PHF14 SRRM2 CHPF ADAMTS6 DNAJC5 ZNRF3 PRELID2 CNTROB AQP5 MAP3K7 FBXO8 SCHIP1 NOP56 ANKRD55 PLEKHA6 SH3GLB2 TMEM39B NR2C2 PUM2 ASAP2 QSOX1 DENND1A PHF12 RHBDD2 NETO1 SNX27 HDAC3 BRPF3 CTTN ZNF277 ABHD18 CENPU KLF3 VWC2L SUPT4H1 VIPR2 SPTBN2 SUFU NECAP2 SRGAP3 ZNF143 BRD8 TMEM135 BPTF SNAP23 KIF4A TP53BP1 TRAIP DLG1 HSPH1 CFAP126 MED30 ESCO1 PSMB2 ANK1 SKAP1 HNRNPU ARAF RMDN3 NAMPT ANGEL1 ATF7 TMEM33 BTRC KIF1C PARP9 TPM3 SNX13 OGFRL1 PCCA AARSD1 CRAT PDHX ZNF316 ANKRD13C LCORL KLF10 NAP1L1 CA14 ANAPC5 GFPT1 DGKG E2F7 HNRNPDL PRKCH CARM1 ATXN7L1 CD2AP GBP5 MPV17L CTNND2 TANK CPA2 SNRNP70 AKAP8 ETNK1 PLEKHA5 FAM117A CCNY MARCHF8 LNPEP ARMC1 REV3L TRABD2B NUP210 PAM ADCK1 COL11A1 EYA1 KAT6B RAP1A CDK13 RSRC2 NRDE2 DTNBP1 ASPNAT NECAB3 KIAA1143 PXYLP1 ACTN1 EPC1 CAPN7 SLC31A1 RAB33A MBD2 BACH2 MFSD2B AKAP11 ARGLU1 LRIG2 SERINC5 PSMD11 TBC1D4 GRIK4 TAF15 CREM ITPK1 PARG CELF6 CC2D2A HUWE1 PLXNB1 ATOX1 RASSF1 CNTN1 RPS6KB2 MAPKAP1 MTM1 BIN1 RIN2 STX18 MACROH2A1 PIK3C2B MAP4 MAX SENP1 ZFR HPRT1 PSMC4 SF3B3 NLGN2 OGA ZNF354C CAB39 ST8SIA2 TCERG1 GBF1 KHNYN AGRN RIC8B ROCK1 VCL RBM10 PLS1 ELAPOR2 NNT TRAK1 BCR SLC12A2 CEMIP GLG1 NT5C3A ADGRL1 WARS1 NRP1 CELF3 CALN1 RGS7BP ATG4B NFASC KIFAP3 STRBP FGGY CRTC2 MICU3 MACO1 LAPTM4A PCMTD1 DTX1 CLCN5 INTS6 YAF2 TPM2 CNOT2 TTC13 PHC3 NCOA5 ERCC6 SEMA4B DCAF8 SSR4 CALM3 PARN RIPK1 CHKA ASB11 DHX30 NSD1 ATP6V0E1 DDX17 TBC1D12 E2F4 FBF1 IFFO1 ARHGAP33 ZBTB47 LRCH4 FAM76B KPNA1 SMAD3 PRDM4 ERC2 DNAJC7 PER3 GALNT12 GLB1 UBR1 SSBP2 DDX39B MAPK14 FASTKD4 PRPSAP2 COL4A1 PBX3 STK3 CLPTM1 UBE2K RIPOR2 PPP2R5B DCAF6 DDX55 SEC16A FARSB ICE1 SFT2D1 STMN3 AP3M2 UBE2D3 CPSF7 MYO1D CXCR6 MBNL2 ATAD2B AHCTF1 HDAC7 FXYD7 WDR44 KIF21B DOCK4 RANBP9 ASTE1 ZNF236 SCAI HDAC10 KIAA1217 TTLL5 SPHKAP RBFOX2 C1orf52 C2orf80 RANBP1 GLS SEC11C HPS5 LRP6 SIRT7 ACP2 P3H1 RWDD1 CRY2 ARIH1 SNRPB DST NECAB2 CACNA1A DPP9 BCLAF1 SLC25A26 PELP1 WHAMM UNC13B NSMCE2 THRAP3 BRD10 GNAO1 U2AF2 SARNP KLF6 DEK FBN2 STOX1 CNKSR2 RASGRP2 RAB5IF XRN1 PFDN1 SUPT6H BNIP2 TSPAN7 STX3 RPS27 EBF3 PREX1 SPOPL TNIK KNOP1 PGM2 CWC27 SCAF8 RBM6 ARL6IP6 MEAF6 TXN2 STAG3 GAD1 TBC1D2 MSL3 JAK1 SLC35F4 GRIK5 PBRM1 MAPK8IP1 YWHAB CAMKK1 ZNF382 RPRD1B METAP1D WDR77 RCBTB2 GAS2 KIF15 AMOTL1 ATXN7L2 CXADR ANKMY2 THOC1 KRT12 THUMPD2 TRAK2 PTBP1 RARB TUBB2A OPRM1 CA10 ZNHIT6 CDK11B ANTXR1 LSM8 TENT4A ATP8B1 PCSK5 ACACA DESI1 DDR1 PTCH1 PRKCB DDHD2 IDE SGMS1 TUBGCP3 SLC4A7 SUCO SLC6A6 XPA ABI2 EPG5 REEP2 CHRD ARAP2 RBM3 TBC1D22A IGF2BP2 EMSY PHF20L1 GTF2I FMN1 ZRANB3 DNAJC10 FBXO2 VCAN PEX5L MDGA2 GPM6B CISD2 MALT1 ALYREF SUCLG1 CASP2 FKBP15 ADD3 RBM24 SCARF2 RETREG3 FBXW4 ZSWIM9 MTX2 GSTZ1 ZC3H4 LRP3 TATDN1 NUDT3 TENM4 NCOA6 DDX19A MPRIP NMT2 PPFIA4 PARD3 ARFIP2 GLIS1 UBE2Q1 PLEKHG3 XPO5 KCNQ2 ATP6V0A1 ELF2 CA11 PITPNA FAM168A
